Paper: PMC3765313
Gene lists read by software from the paper's tables and supplementary files (Rummagene). Names were converted to human gene symbols, whatever the organism studied; row order is not kept.

Column: pone.0073734.s001.docx-1-Genes
Caption: by assessing the distribution of the k-mer frequency for the sequence data set (see **Figure S1**)  Supporting information. Figure S1, Distribution of the k-mer frequency for the roe deer genomic DNA sequence data set. Table S1, Detailed information of the de novo deer assembly. Table S2, Primer sequences used in this study.(DOCX)  Click here for additional data file
Genes (6): AR, DMRT1, FGF9, FOXL2, RSPO1, SRY

Column: pone.0073734.s001.docx-2-Genes
Genes (8): AR, DMRT1, FGF9, SOX10, SOX3, SOX9, SRY, WT1

Column: pone.0073734.s001.docx-3-Genes
Genes (8): ALB, FOXL2, RSPO1, SOX10, SOX3, SOX9, SRY, WT1
